Paper: PMC6136692 (part 1 of 2)
Source: Rummagene, which extracts columns of genes from supplementary tables. Genes are given as human symbols even where the study used another organism, and not in the table's order.

Column: pbio.2006092.s014.xlsx-Fig_4-Unnamed_1
Caption: of 1 round of IP. Data related to this figure can be found in **S1 Data**  All raw data used for quantification in this work.(XLSX)  Click here for additional data file
Genes (1311): RUNDC1, SEC23IP, BBS10, CNPY3, BTN2A1, PUS3, RAD54B, SLC25A29, YOD1, DYRK2, XXYLT1, TGFB2, ANKRD10, ABTB3, ZNHIT6, ZNF449, CDYL, NDUFA1, SOX12, RWDD3, PGAM5, ERCC1, MAMSTR, ZFP64, SERTAD1, PCDHB2, ZNF646, PFAS, CAVIN2, DRC4, MYC, ISL2, NT5C3B, TTPAL, TWIST2, POLR2I, RPL37, MTSS2, CDCA4, SLC35E1, ZRANB1, NSDHL, PPP1R26, SLC30A1, COA4, NOB1, CBX4, TSC22D2, SURF2, TGFBR2, ZC3H18, S1PR5, B3GNT3, ERF, DCUN1D3, THRAP3, PAGR1, MGAT2, CSNK2A1, TMEM259, ZIC2, INTS14, XYLT2, TBX3, PTPDC1, ARRDC2, POMK, UTP15, SDC1, NUDT19, DNASE2, EXO1, SWSAP1, IQCJ-SCHIP1, SIGMAR1, CCNJ, TCF19, ZNF260, COMMD5, A4GALT, TTC28, PHYKPL, FOXN2, DDX42, EHD2, HCFC1R1, PTPMT1, FRMD4B, TM2D2, PDZD8, GCC1, RBSN, STIL, SHCBP1, ANO8, MRPS27, PVR, RMI2, PCED1A, RDH14, TMEM116, SMG6, MSH6, RNF187, OSGIN1, CEBPZ, LENG9, BMP2K, SIX5, ANKRD18A, TRMT61B, EFNA1, HNRNPF, TRIB3, KLF11, SMG8, GOLM1, FUCA1, BRWD3, REST, ATP6V0C, KANSL3, HOXA5, MED11, RARB, PRR12, USP47, HLCS, RNF26, ZNF747, MFAP3, B4GAT1, TRAF7, LIAT1, ZNF70, HMGXB3, MTUS1, BTNL9, YTHDF2, KRTAP5-2, HOXB7, PHLPP1, ZBTB34, SPIN4, FBXL5, SHPK, VMAC, MRPS34, HDX, HIP1, C1S, PRPF38B, RWDD2A, MAP3K4, SEPHS2, ZDHHC16, KAT14, TMEM177, EGLN2, IFNAR2, PRAG1, ACVR2A, RNF217, IRS1, SEC61A1, ZNF609, NRP2, UBL4A, PRDM4, ZNF182, NECTIN3, SMO, ZBTB39, KLF5, SPPL3, ZNF222, PHF13, RHOB, USP10, ZNF225, ZNF800, IWS1, SFN, RTL8A, ADGRA3, ZNF33A, NCOA7, SSH2, RPTOR, EXOC8, ARHGEF40, ADM, LARS2, SDE2, NGRN, NOA1, PRRC2B, EMC6, RIPK2, HILPDA, ZNF316, FOXA1, CCDC85B, ETV3, EDEM3, ATG4A, RREB1, CEBPD, AP5B1, RPP14, CLSPN, OGFR, GMEB1, PDE8A, EEPD1, PNMA1, SLC35B4, LRP3, QSOX2, BCAM, FNTB, ARL4D, LRFN4, KMT5C, GZF1, NUP160, C12orf43, FAM47E-STBD1, ACVR1, PARS2, RBBP8, B3GNT2, ZNF71, LARP6, ARMC7, DNAJC25, OSMR, FNIP1, ANKRD18B, EDN1, SLC46A1, TRIB1, SPR, NUMBL, IRF2BP2, PLCE1, ARL4C, GTF2A2, RGL1, BLOC1S3, RNF19A, RNF113A, TOB2, IKBIP, CIRSR, PINX1, A1BG, NANP, SLC17A1, AGTPBP1, NT5C1B-RDH14, PET117, RRS1, TCEAL8, TREX1, CHD6, CCDC15, TXNDC11, MET, PCYOX1L, FZD8, VAX2, RASSF9, CUX1, FAM217B, EVA1B, SLC10A3, PPAN, CGRRF1, PAPLN, CTSZ, CCBE1, TOMM5, ZBTB35, IST1, TMTC3, NCBP2AS2, CAMSAP2, WDR6, ERLIN1, CYP1B1, ARPC4-TTLL3, BCLAF3, NUDT18, PRICKLE3, ZNF554, FOXN3, CCDC82, FZD5, ZSWIM9, RAP2B, SLC25A11, KCTD6, CCNT1, FDX2, PSMD5, SP1, SURF6, RPL36A-HNRNPH2, PAQR4, POLE3, SAP130, ZNF274, TYSND1, MRPL27, DEDD2, NBN, PARD6G, IREB2, PC, TRMO, TSFM, DDI2, VSIR, PEX11A, TSEN54, INO80B, GALNT5, RHOG, TMEM268, ORAI1, LIF, CDKN2C, RASD1, MRPL16, PACSIN2, SUSD1, GRIN2D, STK17A, RNASE4, KMT2E, JUN, LGSN, CDCA2, SCX, TGOLN2, NOSTRIN, PPP1R15B, PTOV1, FAM171A1, TMEM115, KCTD11, PARD6B, PTPRCAP, ZFP36, TENT4B, ALKBH1, IBTK, HFE, MANEA, IER5L, BTG2, SCYL1, SKIL, LRRC4B, ERRFI1, CEP192, C17orf67, KLHL15, EID2, SHOC2, FADD, ZNF524, BCAN, ADRA1D, NFIL3, HSPA14, SACK1H, RHOV, FARS2, CSF1, CHAC1, RGMB, CRK, CDK9, USP53, TM9SF1, RFXAP, DPH7, EN2, CDK13, ATXN1L, HOXC9, RILPL1, EPDR1, GADD45B, PLEKHM2, COG1, TUSC1, MRPL41, CEP170B, METRNL, CHERP, ZNF184, PSEN1, BLOC1S4, C9orf40, ZNF830, MRPL36, RASSF10, TRAPPC12, PMM2, HPS6, SLC16A4, HRAS, ARHGEF26, WDR48, SUV39H1, SF3B5, CWC22, BEND3, CST3, TCEAL9, LEMD3, HGH1, STAT6, ANKRA2, LMF1, PTH1R, ARMCX6, ALS2, MARCKS, ZNF775, MYO18A, MED18, PCNX3, SMKR1, SENP3, CIAO1, PYM1, HOXB9, B3GALT6, PPP1R15A, TNFRSF10B, RAB8B, MRPS26, SACK1D, PLEKHO1, SOX4, CHAF1A, RPRD2, MARVELD1, FOXA2, HOXA13, JUND, DIPK1B, MISP, TP53RK, EIF5B, STK35, NIPA1, NFIC, BICC1, ZNF567, NFKBIE, C2orf15, TIGD6, PCBP1, CENPB, HELB, RASSF8, POLL, SLC1A5, ATP6V1C1, PMAIP1, FBXO16, TSR3, DNAJC25-GNG10, TIPARP, SEC22A, TLCD1, MICU1, HCFC1, NR2F2, GPATCH4, SLC12A2, SCAF8, SFT2D2, ARMC1, SUPV3L1, MACIR, CNNM3, SNRK, MANSC1, FAM53B, ADAR, THAP4, KRABD2, ABHD15, HIRA, CANT1, C11orf68, KLF10, NOCT, FBXO46, MEX3C, TRIM59, PELP1, IFNE, BDKRB2, RTN4IP1, KAT6A, RASA1, PTPN12, ATXN7L3B, DNMBP, NEDD9, PALB2, KIF18A, EID1, NMT1, ZFP41, PRICKLE4, SNIP1, TSC22D1, IRX3, ST20-MTHFS, TNFAIP1, MOCS3, JARID2, HEATR6, IL17RC, ZNF234, CNOT4, RTN4, SPRY2, NAA25, PODXL2, CLCF1, HYCC1, CCSAP, MED16, MINPP1, UQCC3, ZNF668, CTDSP2, ELP3, MEGF8, SPTLC1, ANTKMT, RAB3IL1, ALX1, KICS2, NUFIP2, SOCS4, SLC39A9, OGA, PLK4, PIGW, SPSB3, WNK1, RAB9A, SYNJ2, FBXL12, HOXB5, GALNT7, FAHD1, ZNF513, MTCL3, PLK2, CKAP4, NFYA, JAG1, MIA2, UPF1, PPM1D, TGS1, CCDC126, EGLN1, DCAF8, TMEM186, METTL27, C3orf38, TADA2B, IER5, TARS2, NUP210, HJURP, BTBD6, SEMA4C, SH2D4A, MSL1, TUT1, ELOVL6, RASSF7, CITED2, NSMCE3, LDB1, ABCC1, EXT2, ZNF319, SPSB2, RSAD1, LIPT1, GPX2, NT5DC3, RPP38, CBLL1, BCL9L, ODAD4, ZNF195, POC1B-GALNT4, TNFRSF10A, BASP1, CACNA1H, C9orf152, PPCDC, HARS2, PLA2G12A, PCK2, HOXA7, UBE2M, DGLUCY, WDR5B, NET1, JUNB, PPP3CB, SLC35D2, VEGFA, GALNT2, CCDC71L, TGFB1, PRICKLE2, RNF146, ANKRD50, ZNF410, PPRC1, CLP1, CPNE1, BAMBI, BRAP, OGFRL1, CAMLG, KLHL11, SMAD6, PHAX, PHB1, NXPE3, NUPR1, NINJ1, PDP1, RBM12, ZC3H10, CABIN1, GOLGA5, NAA30, LMBR1, DNAJC1, ALG2, RIPK4, EXOSC6, SASH1, FOXC1, CTC1, TSPYL5, MRGPRD, NUAK1, LRFN1, XPC, MBD4, RABIF, USP4, FANCA, ZRSR2, FMN2, JRKL, CELSR1, PITX1, H2AJ, JMJD8, GPANK1, NR2F6, CDC42EP2, FBXO38, HNF4A, RTN4RL2, OTUD4, ZBTB14, MAP1S, CLMB, DAGLB, DYRK1B, PDE7B, FKBPL, TESK1, BATF3, FANCE, TBC1D20, ABHD12, TM9SF4, RIOK2, TOM1L2, DNAJC16, RRAGA, DMAC1, PUS7, C6orf47, ZNF777, MIS12, CCDC80, CNOT6, TRIAP1, LPAR1, SPP1, ITPKC, BLTP1, ZFP36L1, TOP3A, TAF1C, RAPH1, ZXDC, SLC29A3, DCUN1D2, FAM53C, NUP62, ITPRIP, TAB1, C1QL4, DNAJB4, KLF6, TIMM9, LDOC1, JADE1, WDR20, URGCP, HAPSTR1, SECISBP2L, KIAA0408, ATP5PF, MAPK1IP1L, VASN, ZNF48, P2RY11, UBALD1, ARHGAP12, DIS3L, GOT1, PPM1A, ELAC2, MPHOSPH8, TOB1, HEXIM2, HOXB6, KIDINS220, ZSCAN29, TSC22D4, AHI1, ANGPTL4, PALM, ZMYND8, ZNF875, NDUFAF7, RBM4, SLC35F6, TLCD5, RETREG3, MBNL2, COG8, WNT3, NKRF, LYPD1, ZNF593, TMEM156, OVCA2, DYRK1A, ASB13, ABRAXAS2, ORC1, SHQ1, LNPEP, IER2, ST8SIA4, AMIGO2, ZBTB20, ADSS2, FITM2, ACP2, IL13RA1, TOR4A, TIGD5, ZKSCAN8, ZBTB2, RNF25, PPIB, KMT2B, ZNF395, SLC41A2, HSD17B1, TNFRSF1A, TAF7, TAF3, SNRNP35, TOR1AIP2, ZBTB24, REPIN1, RAB5IF, IFNAR1, CDC42EP1, TAPT1, LRRC24, URI1, TMEM170B, BIRC2, RTL8C, PRR7, TTI1, PUDP, RNF24, CALML4, FRAT2, PIK3C2B, RBBP6, SSH1, SLC37A3, MRPL54, TMEM51, ITPRIPL2, PDRG1, TULP3, H2AX, NSUN2, ZNF284, C17orf100, KAZALD1, CRTC1, KIF1B, ZBTB43, CKAP2L, FAM32A, MAFK, MRPL12, FJX1, CEP89, CITED4, CELSR3, MED7, IL17RA, FOXO4, CCDC77, DENND6A, TEAD4, TCEA2, CHTF8, PHF5A, NKX3-1, PDF, SELENON, CD14, CBR1, SLC38A10, TEN1, ZC3H3, LRRC8E, TUBA4A, YJEFN3, PCDHA9, SLC33A1, AARS2, RAB20, CSGALNACT1, IL6ST, AFTPH, WAPL, TLCD3A, DHX29, AFG3L2, ZNF266, PMS2, MAGEF1, BUD13, PLD1, ANPEP, ASB8, GSK3B, SLC29A4, PPAN-P2RY11, HOXB3, OTUD1, KCNN4, ZNF579, SEMA4B, CSTF2T, TLNRD1, CHMP6, LYSMD3, DDX55, SDK2, SUOX, FAM111A, FRS2, APPL2, USP32, NBL1, FZD2, UQCC4, MSC, MICALL1, RNF6, SAPCD2, BAIAP2L1, ZBTB38, SLC61A1, POFUT4, SEC16A, DOLPP1, AURKA, ZBTB22, AGPAT2, TMEM74B, SLC25A38, SCARA3, BYSL, ZNF503, TXNDC15, ACO2, DUSP8, DDX20, CLCC1, B4GALT5, SELENOI, SCRN1, PARP14, FOXQ1, SLC43A1, TGIF2-RAB5IF, NDUFAF1, TUT7, ZBED3, SLC40A1, VEGFC, TUSC2, SCAF1, HKDC1, TBC1D9, NAGLU, MSRB3, POC1A, SCHIP1, PTCD1, KHNYN, PEX14, MMADHC, MED1, DTL, ENC1, CDR2L, PIK3CA, MICOS10-NBL1, KIFC1, UBQLN2, NOL6, UPF2, AP1G1, ZNF562, TIAM2, GPRIN2, CHMP1A, ITPR3, CYP2S1, HEXIM1, PPP1R8, ARHGAP45, NSRP1, TBC1D25, PPP1R3C, CCR7, POP7, BOD1, RND3, C1orf56, PGBD2, CRMP1, SMCR8, CREBRF, DYNC2I1, SEMA3C, LATS2, IP6K1, TM4SF18, BCL2L2, TNFRSF11A, LZTS2, FOXE1, GOLIM4, P3H3, ELAC1, SDHAF1, ZNF180, ATP9A, ARFGAP1, CDK12, ZNF169, LIFR, F2RL1, TMEM44, TRAF3, COQ9, AKAP1, BCCIP, ATP5MF-PTCD1, ZNF768, USP35, GPR39, IL4R, ATG2A, HTRA1, MLLT1, KDM3B, NRSN2, ZNF561, HMGXB4, CFAP73, TAPBP, ZNF653, ARF6, CHMP1B, DGCR8, SEMA3A, SIRPA, RNF121, HARBI1, VPS35L, PGS1, ADORA2B, TLCD4-RWDD3, MRM3, NEIL3, FLVCR1, CDC42EP4, CA12, NOL3, UTP3, ZBTB5, CDC34, SCO2, POLR2A, GPATCH2, ZNF764, RAB11FIP2, ADAM17, PRAF2, TMEM43, CCPG1, BDNF, MRPL10, CKAP2, BCL10, ZNF865, ZNF669, BTG1, HNRNPH2, PRNP, METTL25B, ELP6, ZCCHC14, ZNF622, TRUB2, TRIM32, MRPS2, KLF16, TBCB, RIT1, BRWD1, PDK3, CSRNP1, INHBB, BLTP2, TIMM17A, NAA40, FSBP, LRFN3, RPL36AL, MPHOSPH10, MYEOV, PAFAH2, POLR1B, FAM222B, NR0B1, RETREG2, DCLRE1B, SIL1, TIGAR, RIPK1, ASCC3, ZNF766, TMEM203, INTS7, BAG5, ETV6, AVPI1, PEX11G, ZCCHC3, TP53I13, GEMIN6, L3HYPDH, PWWP2B, RALGPS2, SPRED2, ABL1, BCL2L1, PIGU, ZNF746, HERPUD2, BCKDHA, CERK, ADO, SIAH1, HNRNPAB, EPOR, MAZ, RFX7, IRF2BPL, RIMOC1, PCYOX1, TAF6L, AFF4, TRIM41, ZFX, DDIT4, RRP36, IER3, CMTM1, MGME1, OXLD1, RAF1, AKIRIN2, MRPL14, EXOC3, G2E3, CCDC174, LYSMD1, SLC25A28, RRP1, DAPK1, RAB39A, C11orf71, RMP64, PRAME, ADCY9, PLEKHF2, DRD1, ERBB2, CENPV, TMCO4, IRS2, NRDC, ZNF121, MSANTD3, ZNF205, MFSD12, POLR1G, VCF1, C6orf141, CSRNP2, DARS2, TMEM11, SRC, PDE10A, KNSTRN, SCAND1, FNDC10, TAF2, MC1R, SPECC1L, HDHD3, CEP97, CCNT2, RNPEPL1, TRIM21, ZBTB18, CEBPB, FKRP, RSL1D1, USP6NL, THUMPD2, ZNF805, ONECUT1, YWHAG, GATAD2A, KDM6A, NACC1, RBM15, SURF4, ABT1, TRIR, BCDIN3D, ARK2N, MEGF9, OTUD7B, H6PD, MORF4L2, RPUSD2, MANEAL, DGCR2, NXT1, CEMIP2, ZNF691, ANXA2R, PLEKHH2, YPEL5, ARHGAP29, CHST10, DEXI, TBCC, FAM110A, RNF19B, DHX34, POLR1A, MESD, PBDC1, SDF4, AP3M2, TMED8, BMPR2, KRCC1, RNF169, TSNARE1, ZBTB3, NUAK2, REXO4, RGS2, ZNF703, RPRD1B, DDX21, SLC25A43, NRBF2, HMGCS1, MCL1, TMEM190, ZNF8, AKAP10, TCIM, FANCM, DNAJC14, GLI2, HTR1D, R3HCC1, CCN1, MDM2, COLGALT1, MEPCE, USP31, ATN1, FBXO11, MUC2, MCAT, PLEC, TBC1D14, C5orf15, MRPL44, STRADA, PTGFRN, HASPIN, LRP4, IKZF5, ZNF148, CCER2, EED, GREM1, RBM20, FAM171B, IL6R, STARD3, ZBTB4, DUSP4, TMEM140, AR, HRH1, TNRC6C, EDEM2, MBD3, FAM89A, ANG, DCAF1, VCPIP1, TRIM31, GNE, YTHDF1, INVS, SPSB1, PAXIP1, MRPL57, SNRNP70, FGA, MUL1, PPM1B, TACC3, PHLDA3, FGFRL1, SLC2A6, ALDH3B1, MAN1A2, GLI1, TMEM250, CNOT12, BAHD1, POGZ, HSPA13, EIF2AK3, GADD45GIP1, STAU1

Column: pbio.2006092.s014.xlsx-Fig_4-Unnamed_3
Caption: of 1 round of IP. Data related to this figure can be found in **S1 Data**  All raw data used for quantification in this work.(XLSX)  Click here for additional data file
Genes (1700): IRX2, TTLL3, CASKIN1, PHPT1, RFLNB, GTPBP2, ZNF502, PSME4, SCO1, JCAD, NDUFS7, ATP10D, DNAJC28, KBTBD7, TIGD7, SEMA3F, SLC25A25, SLC25A21, ZNF605, TIRAP, CORO2A, DDX3Y, ELF1, TTC23, STC2, EFTUD2, RTL8B, PLIN3, PIP4K2C, SLC39A6, GFER, B9D2, SLC25A24, NEU3, ARFGEF3, ANKS1A, ZNF74, MIMS1, ZNF221, ARHGEF4, PDE12, RTKN2, SNX8, SLC43A2, ZFTA, LMO4, PLXNB2, LRIG2, NAXD, VMO1, TSPAN17, EIF3G, SMPD1, ZNF558, KPNA3, CCNL1, RTCB, ANKRD54, SYVN1, BIVM, SDHAF2, GALNT1, ZNF487, KDM5A, SHANK3, TRMT5, FASTKD3, ZSCAN21, ZFYVE16, SLC23A2, JPH3, PDGFA, CHRNB1, MYBL1, NOTCH1, CRAT, EEFSEC, CLEC16A, ZNF670, VCL, ADCY3, FRMD8, LRRC41, LACTB, EPM2A, RBM48, DDX46, CUL7, SACS, ZNF34, IQCN, ASPNAT, POP5, RBM14-RBM4, PDGFRL, HAS3, C1QTNF6, MRM1, PLXNA1, IQCE, SRSF5, TMEM129, DRC10, MTERF1, IKZF4, ZNF529, SMAGP, RNASEH2C, WRN, BCL2, ORC5, ZYG11B, OTULINL, RUNX3, NIF3L1, MGAT5B, DTX3L, PGBD1, ZNF675, ZNF823, CDH1, PTPN18, APC2, GOLPH3, EBF4, ZNF485, ADGRG1, GNS, ZNF81, GOLPH3L, ZBTB37, ZNF84, NACC2, RYBP, ARHGEF39, ZNF500, ABCB10, NHS, XPR1, B4GALT2, MIS18BP1, CABLES2, EMILIN2, LRIG3, PIKFYVE, TOMM70, EEF1AKMT3, DHX32, CRACD, KCTD21, THBS1, F2R, FNBP1, MEIS2, SOX15, SRPK1, EN1, TESMIN, MAP3K9, WDR88, ZNF230, ZNF674, PDE3B, MED6, TMEM50A, TSLIG3A, SPIN1, FTSJ3, ITPKB, ZKSCAN2, FKBP15, ZNF350, RTL10, DACT2, BTN2A2, TMEM41A, ALPK1, SLC25A19, LYSMD4, LRRC8B, NNMT, NME6, ACADSB, GPR20, PLPPR2, ADPRS, C6orf89, CYS1, GSPT1, FUT8, GLG1, FHDC1, MECP2, OLFM1, PRPF31, TGIF1, ERICH4, ITGA7, INPP5F, SLF1, CCN2, MFAP3L, ZNF211, PTK6, ABHD16B, TBC1D16, KCNJ14, RBM19, NALF2, UTP18, BMF, GALNT6, ISG20, PXDC1, RASD2, PTGR3, ZNF780A, PUS7L, ABCF2, MMP24OS, TIAM1, ABHD11, ATP7B, DZIP1L, RBM4B, DDX56, ZNF488, POLR1E, RRP7A, ADAT1, UFSP1, ABHD6, GAPDHS, FAM124A, SCFD2, MSRB2, VGLL3, RAP1GAP, RNF123, CARD8, SLC44A2, ZBTB40, ZNF280A, GTSE1, KCNK3, SRA1, ILRUN, BDKRB1, ZNF354B, OPRL1, NPAS1, ZNF300, STAM, IGSF3, NDUFC1, NMRK1, IDUA, ANAPC13, CLN8, OBSCN, ASCL5, SLC39A11, ZNF532, SFMBT2, BCS1L, ATP2B1, CDCP1, YPEL4, TRAK2, INTS5, CPM, BCL7A, ARAF, UCN, USP54, EYA4, ONECUT2, PES1, STEAP2, TRDMT1, OGFOD3, TEX19, CCDC149, TICAM2, PANK2, LCA5, HERC2, SCNN1A, CCP110, VWDE, DOT1L, SRRM3, FOXL1, DUSP18, SNN, NIP7, PIGV, HSPA1L, BACH1, BFSP1, ZNF385C, LGALSL, IL17D, EGLN3, INHBE, MTHFSD, RTN2, TMF1, CBLN3, PDGFB, PTCD3, MAP10, PGP, MAP3K5, TMTC2, ACER2, HAUS3, PEX26, ZNF160, EID3, TENM3, SMUG1, STARD9, TUBGCP6, ESPL1, BCL7C, DBF4, BCAR3, ZNF283, BCKDK, TET2, ADIPOR2, ZNRF3, PDS5A, SNX18, ADCY7, TMEM139, ECE1, HUNK, PPIF, COX14, AASDH, ZNF680, SLC52A2, MFN2, PKMYT1, PIGL, TM7SF2, DGKG, SLC25A36, GET4, FAM220A, ETAA1, UGT1A10, PPL, HOXC8, LDLR, ZNF318, SOS2, SS18, TAFA5, ERBIN, YJU2B, SPRTN, ZNF510, SAMD5, MAT2A, ZER1, KLHL31, NPR3, ADRA1B, MAN1B1, PAX8, RIC8B, SLC2A11, NAV1, POLR1F, USP24, CDX2, SLC6A16, SETD6, PCDHGB1, ZHX1, PHLPP2, ADAMTS15, COCH, BMPR1B, CXXC4, THSD7A, LGI3, TXLNA, ADAP2, KANSL1L, GRB10, ZNF862, CYB561A3, YBEY, SHARPIN, KAT2A, AOPEP, SPATA2L, SPATA25, SUPT4H1, PRR15L, TRMT44, KCNJ16, IKZF2, TGFA, SCARB1, GALM, CCNF, DEF8, EPC2, MAP6D1, CARHSP1, RNF215, RITA1, TRMT10C, RIMKLA, PRR15, HMG20A, IL15, SELENOO, KLHL18, SMIM1, ZNF426, RGS9BP, TP53I3, ZNF17, RBMX2, KCNK5, PJA1, CUL9, ZNF470, MAPK11, SPPL2B, CASP7, ZNF688, RRM2, SLC16A9, ZNF254, YDJC, KCNC3, RPL3L, ZNF181, PER1, SYNGAP1, ABHD8, KCNG2, ARID5A, SP2, WSCD1, MID2, SLFN13, ICE2, ZNF710, ZNF10, MRPL20, SESN2, SWT1, ROCK1, FOXC2, UPK3B, CMTR2, TPGS1, DHX30, DAND5, ZNF12, PLAGL2, ZNF292, CIDEB, OTX1, ARID3A, CHMP7, DNAJB9, MAVS, AGK, RCOR1, ACACB, NAIF1, NAT14, ACVR1B, ZNF841, MTRES1, RRP12, RALGAPB, SLC27A4, SLC30A5, DIP2C, TNFRSF10C, ICE1, TGIF2, SRFBP1, CHST13, SCARF2, RLF, GPR146, EFNB3, DMXL2, SPC24, PYGO1, FAM151A, DORIP1, IQANK1, KCTD12, UBA5, POLDIP3, GPRC5B, IL27RA, ZNF570, AREL1, ZNF627, FAM193A, EXTL3, SUN1, RFC1, RIN2, AMIGO3, NKAIN4, ARRB1, LRRC8C, PDZD4, SSH3, GCNT2, DLL4, SOX17, CDKL5, NSD3, CTU1, SLC7A1, GID8, PSMG3, GNPAT, PANX2, WDR73, SLC25A53, DCLRE1C, ATF1, USP38, EEF1A2, ZNF483, BRCA2, KIF20A, ARCN1, SLC48A1, AK2, ZNF614, ZNF219, MOAP1, NCAPH2, CABLES1, TIMELESS, ATAD5, MAP2K7, MEX3B, PLA2G15, KLF4, COIL, C1orf74, PLEKHH3, MBLAC2, RBM38, ZNF226, RNFT2, PCDHA12, ZNF792, IGFBPL1, ZNF227, NPC1, KIAA1549L, HAS2, UNK, UBE3A, FSTL4, ISG15, SOX21, STRA6, IPO9, ZNF384, MBD5, ZNF696, GBF1, IDS, DLX4, TMEM60, DCLRE1A, SETD7, ZNF740, DDX31, FANCF, NXN, DIRAS1, ST6GALNAC4, GDF11, PPARGC1A, HSPA12A, NCKIPSD, DOK3, BIRC7, RTN4RL1, NOTCH2, SNX17, SATB2, GNG11, KIAA1614, THUMPD1, RP2, STAT2, C2orf69, ZXDB, DEDD, ZSCAN30, PMS1, PDE11A, NPB, ESS2, LBHD1, NAP1L5, RPUSD3, MAPKBP1, ZNF594, ANKEF1, SPIRE1, PALM2AKAP2, FASTKD2, RAP2A, BORA, ZNF341, CIAO3, SPDEF, FNIP2, ZNF717, MYCL, KCNJ11, USP21, IFT70A, INSR, SOCS7, TMEM81, ZSWIM4, KCNQ5, LPCAT1, COL4A6, HS3ST6, SPRY1, PLAU, PLAGL1, CHRNA5, COQ4, PRDM11, RASSF2, TRIP11, GCN1, RPS6KA3, COQ5, ZYG11A, TMED7-TICAM2, WARS2, GLS, KBTBD6, CSNK1E, PARP9, MTMR12, ZNF32, TIAL1, TOR1A, ENTPD5, DBR1, FBN2, OXA1L, PIK3R1, DTX2, NCDN, GFOD1, DAP, MAPK8IP3, GLUD2, PLEKHM1, THAP10, MPV17L2, NUP88, STX4, PCGF3, RBMS2, TRIM39, SLC16A13, SLC35G2, PLOD1, ID2, UCP3, ACAD11, ARNT2, LIME1, WDR43, USP16, AFG2B, TBP, GSDMD, CFAP410, GATA4, ZNF317, SOX7, MPLKIP, VPS9D1, NEO1, BMERB1, NT5C2, PANX1, ENTPD6, STS, C14orf132, NOL8, ADCK2, AMH, GGA3, OTUD5, DDX51, MEX3A, REV1, TANC1, SNAI3, SLC66A1, SLC22A4, SLC25A32, PEX13, GDPGP1, LRATD2, ABTB2, ZNF446, RHOF, SPATA33, LTAP1, SYNE2, CEP85, PPP1R3D, UBN1, MIER3, PRPH, YES1, C9orf43, TOX2, RNF20, XRRA1, DEAF1, NRTN, IFIT2, ZMAT1, N4BP3, RNF208, RCL1, RHBDD1, ANGEL1, NOC2L, TNFRSF25, ERVK3-1, KDSR, TPX2, ZNF544, RAPGEF6, WIPF2, ATP8B2, SUPT7L, TMPPE, PEF1, B3GALT4, TET1, ZNF480, IL18BP, IGSF11, ZFP30, LTBP1, RHPN1, TXNDC12, IGSF10, UBTD1, FOXF2, CFAP418, ATP6V0E1, ZNF416, FZD4, UBAC1, PBXIP1, TMEM263, IGSF9B, FAM117B, SPDYE3, CEP120, MRTO4, EDAR, LBX2, PHF8, MARVELD2, FAM43B, RBM34, NLRX1, ENPP1, TFCP2, ZNF329, KNL1, SARM1, THEM4, DNAJC3, NPLOC4, SEMA3E, OSGIN2, BAZ2A, ATG5, CCSER2, ATG4B, GPR27, ZNF778, ZMYM1, VEGFB, ZBTB6, TIPE1, PPP4R2, ROBO1, SLC31A2, CCDC107, CRB3, ZNF548, FAAP24, IFITM10, DNASE1, FABP5, PTGER4, KIRREL3, WDR82, NUDCD3, B4GALNT1, LRP8, SLC35H1, SLC45A1, F2RL2, KITLG, PDCD11, SOS1, CYP20A1, PCLO, HEG1, ZNF713, HOXA1, ABCA7, SOBP, RRAGC, INPPL1, TMEM120B, MYPN, ADGRA2, SLC66A2, RAB11B, DOC2B, TMEM175, KLLN, ZBTB12, SALL4, ANKRD9, ELK3, MYCBP2, PDSS2, KIF24, ARTN, PXN, ZNF19, UBXN6, MGAT1, PCDHGC3, IVD, MNMIP1, SLC1A4, FBXL17, RNF13, PITPNA, RNF150, TRNP1, HES7, PTBP3, TBC1D24, KCTD2, TIMM8A, PI4KB, BAAT, NUDT11, ZBTB49, POLD3, UNC5CL, STIMATE, ADRB1, ZNFX1, TBC1D2, MMAB, SSTR5, DENND5A, BRD7, SMURF1, ABHD17B, CSGALNACT2, SMOX, HELZ2, PEG10, ANGPTL6, N4BP2L2, CYP2F1, STK36, LDAH, CDK5R1, TMEM253, SLC27A2, PPIG, PAQR7, TMEM92, REV3L, NKAPD1, KDM7A, C11orf86, TMUB2, UQCC1, GPR75, ZNF101, APBA3, AMIGO1, KIAA0319, NANOS1, CCDC134, THNSL1, LRRC20, UACA, TCTN1, ZG16B, HEXD, TMPO, LMX1B, CUTC, LHX2, VEZF1, USP20, BCL2L12, MTRFR, DHTKD1, RPL10, USP43, MSANTD2, HOXD11, TMUB1, FAM193B, DENND4A, GPC6, SPATA31H1, BRPF3, TMEM267, CDKN2AIP, RCC1, OSR2, SLX9, SH3BP5L, ZSCAN25, SPATA13, N4BP1, RETREG1, TRAF2, SUN2, ZCCHC17, BRF1, EPHB2, AGAP9, PBRM1, HOXB13, DESI1, RSPH9, CCNQ, ZKSCAN5, VIPAS39, UVSSA, CSKMT, CCDC92, TSPAN18, CRH, NELFB, FLVCR2, MSMO1, GAL3ST4, NDUFV3, ANKHD1-EIF4EBP3, EHBP1, DALRD3, CYSRT1, TMEM102, NKX2-5, TBC1D17, PCDHA3, EMILIN3, AHRR, PALD1, WDR45B, MCM9, STK11, FANCC, PINK1, DOCK3, SVIL, JHY, PHETA1, ITFG2, CENPL, CDC7, ZNF114, TMEM187, AJM1, ATOSA, BET1L, SRR, IFNLR1, LTB4R2, MRPS12, MGAT4B, PARP4, YY2, GPR132, TOX3, ZNF853, RTN3, FAM89B, DOP1B, ADAT3, R3HDM2, RAD52, CCR10, C5orf22, AGAP1, GPR107, PLPPR3, HOMER2, PPP1R13B, ZNF639, ZNF891, ZNF35, HLX, WDR19, ANKRD49, GPR35, FOXD2, ARHGAP30, IQGAP3, SMIM12, ARRDC4, RHOD, PLD6, LRRC32, TMEM131, SIN3B, KIF7, CLDN12, RBMXL1, STK32C, THBS2, MRGBP, KDM8, COMMD4, FKBP10, POP1, DNAH10, ZKSCAN4, ATXN7, TMEM79, DOK1, LRP11, CCDC14, ENTR1, KCTD1, RNF11, FCGBP, MASTL, RAB11FIP1, DHFR2, NCOA5, MAML2, HSPG2, TNFRSF13C, FAM222A, CCNO, RRP1B, WWOX, POU2AF3, DIPK1A, FGD4, DDX17, RNF41, SAMD4A, USP13, CDC42SE1, ZNF138, CHST12, SLC25A30, PAQR8, FOS, PPP1R10, SIRT3, ZBTB33, CD276, VPS13D, JAGN1, SHOX2, CKAP5, EFNB1, SH2B2, MAPKAPK5, STIM2, PEX11B, TBX2, AUNIP, SPMIP4, EMILIN1, FMN1, WFS1, TPRN, PDE4B, ANKRD16, TOE1, HRNR, LRRC47, GART, SLC7A6OS, DDIT3, ETF1, SLC2A1, SPHK2, SAMD8, SPIN3, SYBU, GTF3C5, KLHL22, RBFA, CCDC27, L3MBTL2, PDIK1L, STK16, PROC, CDC42BPA, OBI1, RGS12, UBE2Q1, BEND7, LARP4, ITGA6, G3BP2, HRH2, NFE2L2, C19orf53, BRAT1, CEP152, SEC24A, ZNF697, NHSL1, TIMP4, CNNM4, JMJD4, NOM1, KIAA0753, CACNG6, SIRT4, XPO1, PROS1, ST3GAL1, HES4, USP9Y, WDCP, NDOR1, SNX21, CDCA8, CLCN7, BTD, TEX264, SYT12, BRD1, PSMC1, SLC30A4, CHRAC1, ZSCAN16, ABCB6, AP5S1, GPSM2, CBLB, TTBK2, MST1R, KLHDC10, KIF26A, C16orf46, NEDD4, NTF4, SIPA1L2, XPO6, CFAP90, SC5D, CLBA1, TANK, C8orf58, ADCY1, FIGNL2, SCN8A, NAGA, FLAD1, PRRT1, RNF103, ARMCX5, FAM169A, PARD3, ZNF776, ANKRD13B, INIP, ORAI2, ALKBH2, ALKBH8, CACHD1, HBEGF, EXOG, GATA6, NHLRC3, HYAL1, ZNF200, ZNF212, ATF7IP, MSX2, BNIP1, FAM78A, LRRC37B, CFLAR, POFUT1, MOB3C, ERCC4, CYTH3, MALT1, TEP1, ZNF559, ZHX2, GPR161, GDF7, LNX2, GATA5, ZSWIM5, VPS37B, SH3RF1, SALL2, DERL1, GMPPB, UBXN2A, CCAR2, ZNF607, SLC51B, ATOH8, LIPT2, ACTR5, MAP3K1, FANCL, TYMP, TEDC1, FAM50B, NLGN3, GPX8, GINM1, RNF32, RABEP1, MRPS18A, ZNF22, EFNA5, SMYD5, POLR1D, ACAD9, EPHA7, ATP11A, PCDHA11, ERI1, FNTA, SLC37A1, TDRKH, PNKD, ABCA3, ERBB3, HARS1, MATN3, TSHZ3, IL17RD, HEMK2, SMIM15, ATRAID, KLHL28, HEYL, ZMYM5, TUBAL3, COBL, VIRMA, PCDHGA7, SENP8, MSRB1, FAM110C, ZNF518A, DCTN5, RTKN, PDK4, TEPSIN, MLH3, CTBP2, ADGRB1, CHCHD4, ZNF780B, SYNGR2, ZMIZ1, IRX5, BUD31, TRRAP, RNH1, APH1B, STX6, ZC2HC1C, ZNF304, USP51, INPP1, ZFYVE27, GTF2E1, MCM3, PNMA2, ZSWIM7, MTOR, NUDT14, WWC3, GPBP1, VANGL1, NKD2, THAP1, FZD1, PDE7A, FRMD4A, MUC20, ACTRT3, NUP42, FBXO10, ZDHHC8, ZNF692, CASP9, NCS1, FRYL, TINF2, ISOC2, RNF122, CRYBG2, KCTD15, SIK3, EFNB2, ARSI, RTL6, UBOX5, CAPN12, PPP4R3B, ZNF711, ZNF557, BIRC3, NEURL2, TMEM234, B4GALNT4, AGAP2, ARMCX3, HIVEP2, SMYD4, PAQR3, VWA8, NCOA1, ZNF30, LDLRAP1, HES1, TAF1B, KLHL5, PPARD, SYNJ2BP-COX16, PROCA1, TEFM, MTF1, F11R, TELO2, PYCR3, CDK5RAP2, LRRC45, GTF3C2, AFAP1L2, MOB2, FBXL8, HAGHL, SERPINE1, SNTA1, PLCG1, RSF1, ZNF714, COA3, BIN3, CALU, PISD, SNU13, ZNF630, SLC12A6, NR4A3, SLC35E2B, SUFU, CDRT4, AKAP5, TBL1X, EIF2B1, MOCS1, DNAJC5, ZBED5, C10orf88, NOD1, ZNF229, ELOVL2, ARSK, SP4, MEGF6, USB1, LMF2, CDH4, ZNF608, ROCK2, PAK2, ACSF3, CYP4F11, TSSK6, RPUSD4, RNF126, SEL1L, SVEP1, ZNF239, TRIM68, TNS2, BTN3A1, DUSP6, SMAD1, NAP1L2, TOR2A, ITPR2, ARV1, RNF40, NFATC3, DCTPP1, TRIM7, AHR, BMP8B, RHNO1, SAP30BP, SLC30A6, SHH, KLF12, PHLDB1, UBE3B, SLC19A3, GAS2L1, ZBTB26, TNPO3, TPST1, MGAT5, PWWP2A, SLC38A12, ZNF543, KCNJ2, NCOR1, TACC1, DNHD1, ZNF197, ING5, PEX1, FAT4, TNFAIP3, FBXW2, PASK, KIRREL1, GLT8D1, ULK1, SETD5, WNT11, NYNRIN, ZNF852, CDC16, TBC1D4, ZNF223, CHRNA3, CISH, SCYL3, B3GAT3, PIP5K1A, HSPB9, ADORA2A, ALMS1, ANKS4B, PHKA1, ZNF251, AARS1, IPO4, PRUNE1, MPST, RAB33B, BICRAL, ASF1A, ADPRM, C3orf80, ZNF606, CPLANE2, ZZEF1, HYI, POMGNT2, CIRBP, NEIL2, FICD, MED13L, ICAM3, PHIP, ZNF3, KLHL13, LRIF1, H2AC11, MORC2, KLHL23, ARPC5L, RPS6KC1, ZDHHC6, PCSK9, ZNF782, STX17, COA7, MR1, ZFYVE1, PLAT, COA1, RPS6KB1, FGFBP3, POLD4, PPP2R2C, C19orf12, ZFAND4, ABCB9, CXCL5, ZNF678, HIPK1, NLRP1, ZBED6, APBA2, ZNF620, TIMM29, GGPS1, HMGCR, BRI3BP, PHACTR4, PGAP4, POFUT2, SUMO1, SMIM19, ZSWIM3, MYD88, CZIB, CFAP52, PCNT, DAGLA, C1orf159, BTBD8, CCM2, FLT4, NEIL1, MON1B, KIF13B, ZNF565, KIAA0930, DDHD1, PLXNB1, SMIM20, CCDC157, ST3GAL5, MEIOC, P2RY6, NMRAL1, TTI2, CAPS2, ZNF765, EXOC3L1, PRKD2, DSE, DNAJC11, INTS11, DENND2A, KHSRP, OGDH, POU2F1, RALGAPA2, ZFHX4, OSR1, EDARADD, TMEM179B, TFE3, DCTN4, ZBTB48, BTRC, CHDH, RBKS, ADGRL1, TRADD, KIF20B, ZNF770, RNF34, PSD4, CTTNBP2, SGMS2, OPN3, SLC20A2, MBTPS1, C1GALT1, ZNF75A, OTUD3, ZNF799, GLB1, ZNF517, ATF6, PRR3, MED13, EML3, ELOVL1, EML2, UBE2A, ZNF140, AKR1C1, TSSK2, CACNA1G, ENDOD1, TTLL4, GPRC5D, TM7SF3, ZFY, ZNF2, HERC1, CPD, ZFP90, BRD3OS, SLC29A2, SERPINA6, SBF2, BBS12, USF3, MAP3K13, ABCD1, SPTBN2, SMARCAD1, EME1, UBE2L3, KIAA0232, PRDM13, CTDNEP1, THOC1, GATC, SLC60A2, RNF111, NRDE2, SLC12A9, CHKA, MCM3AP, ITPA, FGFBP1, ZNF566, ANKRD42, BTN3A2, RCE1, KIF14, AMER1, PSD3, TLK2, MUC1, ZNF527, CASKIN2, GTF2H5, C1orf216, MAPKAPK2, ZNF699, SHROOM2, GLB1L, ACOT13, KRABD3, TNFSF15, CARD6, C19orf47, TNFSF9, TTC4, NHLRC1, BOD1L1, WDR55, NDE1, ENTPD7, ZBTB41, GABPA, DDA1, HID1, RMND1, ANKRD13D, FBXW4, MATCAP2, S100PBP, BLM, TNFRSF10D, CYP2R1
